Paper: PMC9712766
Source: Rummagene, which extracts columns of genes from supplementary tables. Genes are given as human symbols even where the study used another organism, and not in the table's order.

Column: mmc10.xlsx-C9253PRMST_Result-Protein_Gene; mmc7.xlsx-PRM-Title_of_the_table
Caption: Supplementary table B
Genes (15): ACTN1 ASAP1 BIN2 CAP1 CD226 LCP1 PRKAR2A PRKAR2B PTK2B RGCC SEC31A TGFB1I1 TLN1 VCL ZYX

Column: mmc6.xlsx-Supplementary_table_6-Title_of_the_table
Caption: Supplementary table 6
Genes (147): AKT1 AKT2 AKT3 ARAF BRAF BRSK1 BRSK2 CAMK2B CAMK2D CAMK2G CDC42BPA CDC42BPB CDK12 CDK14 CDK15 CDK16 CDK17 CDK2 CDK20 CDK4 CDK5 CDK6 CDK7 CDK9 CDKL1 CDKL3 CDKL5 CHEK1 CHEK2 CHUK CILK1 CLK2 CLK4 CSNK2A1 CSNK2A2 DAPK2 DAPK3 DCLK1 DCLK2 DCLK3 DYRK1A DYRK1B GCK GRK2 GRK5 GSK3A GSK3B HIPK3 IKBKB IKBKE ILK LATS1 MAK MAP2K1 MAP2K2 MAP2K3 MAP2K4 MAP2K5 MAP2K7 MAP3K1 MAP3K2 MAP3K3 MAP3K5 MAP3K6 MAP3K7 MAP3K8 MAP3K9 MAP4K1 MAP4K5 MAPK1 MAPK11 MAPK15 MAPK3 MAPK7 MAPK9 MAPKAPK2 MAPKAPK3 MAPKAPK5 MARK2 MARK3 MARK4 MINK1 MTOR NIM1K NRK NUAK1 OSR1 PAK1 PAK2 PAK4 PAK5 PAK6 PASK PDK1 PIM1 PIM2 PIM3 PKD2 PKN1 PKN2 PKN3 PLK1 PLK2 PLK4 PRKACA PRKACB PRKCA PRKCD PRKCE PRKCG PRKCI PRKG2 PRKX PSKH1 PSKH2 RAF1 ROCK1 ROCK2 RPS6KA1 RPS6KA3 RPS6KA4 RPS6KA5 RPS6KA6 SGK1 SGK2 SIK3 SNRK SPEG SRPK1 SRPK3 STK10 STK17B STK25 STK26 STK3 STK32A STK32C TBK1 TCN1 TNIK TSSK2 TSSK3 TSSK4 TTBK1 TTBK2 VRK2 VRK3

Column: mmc6.xlsx-Supplementary_table_6-Unnamed_4; mmc6.xlsx-Supplementary_table_6-Unnamed_8; mmc6.xlsx-Supplementary_table_6-Unnamed_12
Caption: Supplementary table 6
Genes (146): AKT1 AKT2 AKT3 ARAF BRAF BRSK1 BRSK2 CAMK2B CAMK2D CAMK2G CDC42BPA CDC42BPB CDK12 CDK14 CDK15 CDK16 CDK17 CDK2 CDK20 CDK4 CDK5 CDK6 CDK7 CDK9 CDKL1 CDKL3 CDKL5 CHEK1 CHEK2 CHUK CILK1 CLK2 CLK4 CSNK2A1 CSNK2A2 DAPK2 DAPK3 DCLK1 DCLK2 DCLK3 DYRK1A DYRK1B GCK GRK2 GRK5 GSK3A GSK3B HIPK3 IKBKB IKBKE ILK LATS1 MAK MAP2K1 MAP2K2 MAP2K3 MAP2K4 MAP2K5 MAP2K7 MAP3K1 MAP3K2 MAP3K3 MAP3K5 MAP3K6 MAP3K7 MAP3K8 MAP3K9 MAP4K1 MAP4K5 MAPK1 MAPK11 MAPK15 MAPK3 MAPK7 MAPK9 MAPKAPK2 MAPKAPK3 MAPKAPK5 MARK2 MARK3 MARK4 MINK1 MTOR NIM1K NRK NUAK1 OSR1 PAK1 PAK2 PAK4 PAK5 PAK6 PASK PDK1 PIM1 PIM2 PIM3 PKD2 PKN1 PKN2 PKN3 PLK1 PLK2 PLK4 PRKACA PRKACB PRKCA PRKCD PRKCE PRKCG PRKCI PRKG2 PRKX PSKH1 PSKH2 RAF1 ROCK1 ROCK2 RPS6KA1 RPS6KA3 RPS6KA4 RPS6KA5 RPS6KA6 SGK1 SGK2 SIK3 SNRK SPEG SRPK1 SRPK3 STK10 STK17B STK25 STK26 STK3 STK32A STK32C TBK1 TNIK TSSK2 TSSK3 TSSK4 TTBK1 TTBK2 VRK2 VRK3

Column: mmc8.xlsx-Phosphoproteins-phosphoproteins
Caption: Supplementary table 8
Genes (45): ACTB ACTN1 ADD1 ALDOA ARHGAP6 ARPC1B ASAP1 BIN2 CALD1 CAP1 CASS4 CBL CD226 DAB2 DBN1 DBNL EIF2A EPS15 F11R FERMT3 FGA FGD3 FLNA FYB1 HSPB1 INF2 IQGAP2 LCP1 MICAL1 MSN PCBP1 PRKAR2A PTK2B RASGRP2 RPLP2 SYK TGFB1I1 TJP2 TLN1 TMSB4X VAPB VASP VCL YWHAE ZYX
